Paper: PMC6427039
Gene lists read by software from the paper's tables and supplementary files (Rummagene). Names were converted to human gene symbols, whatever the organism studied; row order is not kept.

Column: 41467_2019_9304_MOESM6_ESM.xlsx-Sheet1-Unnamed_6
Caption: have been reported7,11 and we replicate 28 of them (P < 0.05) (Supplementary Data **3**)  Supplementary Data 3
Genes (46): THBS2 SGCG GLT8D2 RUNX2 AKAP13 SMAD3 TGFB2 GPR15 FOXO1 LRRK1 ARVCF DCN LTBP1 NDUFAF6 FNDC3B LPAR1 COL4A3 TJP1 ADAMTS6 COL5A1 LOXL2 NR3C2 TBL1XR1 STON2 WNT7B RABGEF1 ARID5B TIPARP ADAMTS2 HS3ST3B1 FBN1 ZNF469 ARHGAP20 STAG1 FGF1 COL6A2 COL8A2 ADAMTS8 SAMD9 HABP2 TENT5A MPDZ LCN12 GLIS3 COL12A1 WNT10A

Column: 41467_2019_9304_MOESM7_ESM.xlsx-Sheet1-Unnamed_6
Caption: GWASs have been published for two corneal traits, CCT and IOP. For CCT, **4**  Supplementary Data 4
Genes (169): ST3GAL1 AFF3 NTMT2 BMPR1A LMX1B FER TRIM48 SLC25A22 PARD3B GPR158 COL4A3 STAG1 RALGPS1 ZNF516 RANBP3L TGFB2 LTBP1 FKBPL KBTBD7 SLC30A10 ZNF140 OR4A47 ETS2 ADAMTS2 ARHGEF12 MECOM ALDH3A1 MEIS2 KAZALD1 TRMT61B IFT54 CFAP95 EFEMP1 SPC24 GMDS P4HA2 CSTPP1 ODF2L TNS1 COL24A1 FMNL2 GLIS3 ADGRB2 COL26A1 MAPK8IP3 FERMT2 ANPEP PTPN1 SYN3 BRD3 TMEM119 AKAP13 PDCD6 CADM2 UBE2L3 ADAMTS18 SEMA3F SATB1 ADAMTS17 FYN PKN2 TYR CAPZA1 ETS1 SPTBN1 CPXM1 ME3 ANTXR1 PTPRJ SMAD3 TMCO1 PRTFDC1 ABO SLC30A8 TANGO2 OR4C46 ABCA1 PRRX1 SPI1 TRAM2 IBTK PPP2R3A FBN2 COL6A1 CWC25 MYOF CAV2 LPP ATP13A2 ANGPT1 GLT8D2 BCAS3 VPS13C FOLH1 PLEKHA7 BABAM2 TSPAN10 FOXO1 MXRA8 C8orf48 WNT9B OR4S2 SOX11 FOXP1 ANKRD1 SEPTIN9 F2 LOX FANCA THADA ANGPTL7 EXOC2 ALCAM TFEC OR9G1 ANGPT2 HIVEP3 SOS2 IGF1 TRIOBP ADAMTS8 ARID5B PDE7B CRMP1 TCF4 PKHD1 GAS7 DSEL LRRC4C CTTNBP2 CENPW FSCB NEDD4 SMG6 SH3PXD2A OR8H3 FOXA1 LMO7 CRIM1 ZNF366 RALB THBS4 CSF1R AFAP1 GNL2 STOX2 C4orf36 OTOP3 KALRN RBFOX1 DPF3 LUM CDH11 COL8A2 SEL1L ZNF469 ARHGAP20 FBXO32 NDUFAF6 NPAS3 ADAMTS20 ABCA6 CDO1 GP1BA FNDC3B SYNJ2 ICA1 ADAMTS6 TMEM26

Column: 41467_2019_9304_MOESM5_ESM.xlsx-Sheet1-Unnamed_6
Caption: assessed the effects of all 15 variants reported to associate with POAG50 (Supplementary Data **2**)  Supplementary Data 2
Genes (13): ABCA1 FNDC3B CAV1 FOXC1 TXNRD2 TMCO1 SIX6 GMDS GAS7 PMM2 CDKN2B ARHGEF12 AFAP1

Column: 41467_2019_9304_MOESM4_ESM.xlsx-Sheet1-Unnamed_3
Caption: We examined the expression levels of the genes at the **1**  Supplementary Data 1
Genes (13): BLID BANP COL5A1 MERTK GLT8D2 WNT10A ANAPC1 ZNF469 ADAMTS17 TCF4 HS3ST3B1 MSRA RXRA
